Paper: PMC9033301 (part 3 of 3)
Gene lists read by software from the paper's tables and supplementary files (Rummagene). Names were converted to human gene symbols, whatever the organism studied; row order is not kept.

Column: elife-76100-fig7-data1.xlsx-lenti_WT_vs_lenti_F117A_H2O2-Gene_Symbol; elife-76100-data3.xlsx-lenti_WT_vs_lenti_F117A_H2O2-Gene_Symbol
Caption: Tandem mass tagging proteomics analysis of WT, UCH37KO and UCH37 mutants (F117A or I216E) transduced cells
Genes (2265): ADISSP, ARF6, UTRN, CD2AP, BMS1, DPYSL5, BAG4, MAP2K2, PPP1R14C, TUBB4B, RPL10A, KHDRBS1, PURA, ZIC1, CCDC6, CLTA, SNRPA1, ARPC5, MT-CO2, UBE2V2, GANAB, NRBP1, BTF3, FXR1, ZFAND1, UAP1, RBM10, PRDX1, RBBP5, HEATR3, GLRX5, TFG, CUL3, RPUSD4, EIF2A, PLD3, ZMPSTE24, CCDC43, TGS1, EHD4, PNISR, GNB1, PSMA6, MRI1, ACOT7, ATP5F1E, PKN1, VPS29, ASPSCR1, MTHFD2, CAPZA2, THOC2, TNPO2, CSTB, AP3M1, DYNLL1, BRIX1, GSS, XRCC1, DYNC1LI2, VTI1B, PEX5, CSTF2, MRPS9, CNOT10, ABI2, NDC80, GLUD1, ANP32A, RCN2, DNM1L, DFFA, ANXA2, PIP4K2C, RPN1, EPRS1, KIN, LSM1, PSMD11, PAF1, NDUFA10, ACTN1, MRPS5, PRKACA, TRIM25, NAA40, BAG2, RPS8, HSPD1, LAMTOR2, SCRN1, MOCS2, CRABP2, STRBP, NRGN, NPLOC4, DHX15, CMSS1, RWDD4, IDH3B, CALU, CENPM, STX7, SRPRB, RAB10, HS1BP3, REEP5, RRAS2, CKB, MRFAP1, MACROH2A1, NCAPG2, DNAJA2, NASP, SAAL1, CSNK2A2, PFKP, HARS1, UBE2T, RPSA, MCTS1, CDC27, MRPL14, DNAJC17, RPS3A, OGFR, EPN1, CMBL, CHMP2B, L3HYPDH, NUP54, CRKL, THRAP3, PIN1, ANXA11, EAF1, HMGB2, CASP3, SNX3, CHORDC1, CPSF7, SBDS, COX5B, PSMD13, UTP6, HDGF, IRF2BPL, PNO1, RPA1, UBE4B, PFKL, AKT2, CIRBP, KPNA6, KIF1B, TRMT6, ERP44, UCHL3, SH3BGRL, UBQLN4, SUPT5H, NSA2, TPM1, P4HB, HEXA, RPA3, CAPRIN1, CKAP5, RRP9, USP47, FN3KRP, MAGOH, UBE2M, PAFAH1B1, NIBAN2, TUBB2A, EIF4A3, RAP1GDS1, REXO4, HTATSF1, SPTAN1, PSMC4, ANKRD17, NTPCR, DRG1, GDI2, SMARCA4, U2AF2, GMPS, PLRG1, PRP4K, HSPA4, VTI1A, ATP5F1D, MCM7, AP1S2, UQCRB, CUL5, MRTO4, AGTRAP, POLR3H, ADH5, PSMB1, NIP7, YWHAQ, ATP6V1H, TSN, TEX10, HOMER1, UCHL1, CYFIP1, USP5, TOP2A, ETFA, RPL14, ANXA7, UHRF1, PCMT1, IRF3, PARVA, PCBP1, PRPF4, EEF1A2, ACO2, AP1G1, HUWE1, MAPRE2, ZNF428, ENSA, DDX42, WDR5, DSG2, SIRT1, FIS1, SLC25A13, CSTF2T, GSTO1, PRMT3, NOC2L, TPT1, DENR, BOP1, CFL2, CCT5, POLR2D, EIF3J, FEN1, ARHGAP17, RNF214, SLC25A5, SMARCA5, NUP107, SEPTIN7, TELO2, AGFG1, CD2BP2, UGP2, TCEAL3, PELP1, ATP5F1A, RFC5, NAA25, MCM4, RNF10, UTP14A, CCDC25, USP10, PHIP, EML4, HMGB1, ME1, MYH10, APOA1, WDR43, DCPS, S100A11, NUP214, CLPB, SSBP3, CLNS1A, TFAM, SNX5, PDIA4, TRAFD1, TXN, RAMP3, TPI1, AIMP1, WDR12, C1QBP, ACOT1, ERC1, DCAF13, DBN1, HADHB, EIF4B, H1-2, DNAJB6, SCAF11, PYCR2, ABCE1, MRPS26, RBM12, PJA2, RPL3, ARL8A, POLA1, HMGA1, LACTB2, VPS4A, STIP1, MICALL1, RTN4, RAB5C, HSBP1, SNAP29, CCDC50, COPS5, QDPR, RBM34, EEF1A1, RPS25, CANX, HYPK, HDAC2, HEATR1, GET4, TOMM40, DHX36, BRK1, CUTA, PSMD10, TUBB, TMED5, DUT, FRG1, DIDO1, IPO9, MMS19, MFF, HSPA5, GNL1, PPIA, WDR82, PABPN1, ARRB2, LASP1, GEMIN4, ANAPC7, RBM17, PSMF1, WDR33, CAP1, PAK2, LLPH, SCFD1, HMGN5, SKIC8, UBQLN1, GNB2, ORC4, HNRNPA3, KRT8, SEPHS1, SESTD1, PTPN18, ATP6V1F, UBA2, ERH, PRMT5, ARHGEF11, GTF2I, TPX2, YKT6, CPOX, ADSS2, SDCBP, RSF1, DDX56, BRD4, TCEAL1, RADX, CDC42, NDUFS6, RPS6, SYNGR2, KCTD12, MCM6, POLE3, CHD1, HYOU1, MRPL3, PYGB, PGK2, ZNF706, HSPH1, CAPZA1, MLEC, EIF2S2, XPO5, NCAPD2, SRSF11, TMF1, RPL38, MRPS22, C12orf43, CARS1, RRP1B, MAGED2, HNRNPF, ARPC3, JUP, TAF5, PDS5A, AKR1B1, STAU1, GLS, SEC24A, IFNG, KIAA1143, SF3A3, ERLIN2, SERPINB6, HAT1, UBE2Q1, ITIH2, MED29, ESYT1, CZIB, GTF2F1, TOLLIP, LSM7, PSMD12, PGD, RPL28, RRS1, GSR, ARCN1, MAPK3, WDR46, SRP14, TRAP1, CHERP, YWHAE, MPHOSPH10, USP7, PPP6R3, RPL31, PHGDH, RPS9, EIF2B4, PTK2, CTNNA1, ALDH18A1, DDX54, EIF4E, HYDIN, PSMB4, EXOSC4, FSD1, VRK1, PPP1CA, MPG, PEX19, RPS28, MDN1, HIRIP3, NUCB2, GABARAP, NAPA, ELP2, EIF3B, CCT4, GNPAT, RPS21, CKAP4, STXBP3, LRPPRC, RNH1, MTAP, DYNLRB2, IRF2BP2, PPP2CA, MAP7D1, RHOA, TAF8, HES1, EDF1, EXOSC10, CS, UBE2S, NUCKS1, UBE2N, RAB34, NGLY1, UQCRC2, ADAR, HNRNPH1, CYC1, HELLS, TIMM9, RPL19, TSNAX, RPL13A, TCP1, CLASP2, TMED10, LAS1L, KRT9, BACH1, OCIAD1, EIF4EBP1, DTYMK, MYO1C, API5, CMPK1, PAFAH1B3, ETF1, YTHDC2, WDFY1, MAP2K3, UGGT1, SET, PSMB5, DAXX, TRA2B, UQCRC1, DDX27, THUMPD1, UBA1, EIF1, DPP3, RANGAP1, BLMH, PSMC5, NPEPPS, XAB2, USP15, GALK1, PGAM5, NCDN, GSTP1, RPL7A, GSTM2, COPA, EPC2, ATP6V0D1, TP53BP1, VBP1, PYCR1, SLC35A4, PABPC1, SUMO1, UBL5, BID, NAA15, TIMM8B, NUP37, MAT2A, CBX5, GABARAPL2, CIAO1, PCNA, CDC20, IK, DAG1, APPL1, FUCA1, MRPL37, PPP1R8, CGGBP1, USO1, SNX27, SFSWAP, SNX2, PCBD1, TUBG1, RAB11A, MSH2, OSBPL11, CNOT7, C1orf52, CSE1L, CCNB1, AIFM1, ACTR3, PPIB, NAMPT, SHMT1, RPS11, TMPO, H2AC21, CDK6, DBI, MAPK1, NOL10, ABT1, TASOR, EIF3D, ELP3, AMBRA1, HMGCS1, MCFD2, ZC3H13, PPP2R5D, CBX2, CDK5, IGF2BP2, H2AX, PFKM, XPO7, SMS, C11orf58, ECD, POLR2C, IDH1, G6PD, PM20D2, AP2B1, KPNA3, DNAJB11, VDAC3, NAA50, NUP88, SF3B4, SRRT, FASN, CDC37, DDX50, TACC3, HEBP1, FUS, NSFL1C, HSP90AB1, ABI1, PDAP1, SCP2, PTMS, PDIA3, PFAS, RBM25, SNRPB2, MRPS14, ZNF622, ACSL4, SLC1A5, PAGR1, U2SURP, IRS4, ACAT2, EEA1, OSBP, BAG3, ADK, BCR, ANLN, SCYL2, EIF4G2, EYA3, DNAJC7, TRMT10C, KDELR1, SIRAL1, USP24, CHCHD2, ARIH2, SMARCC1, LTV1, CA8, EBNA1BP2, CUL2, DIABLO, ABCF1, RNF114, MOV10, CRNKL1, FOXK1, NFKBIE, H1-0, NOP16, HK1, PTBP1, KRT2, ATP5MF-PTCD1, ETFB, PELO, RPS12, PAK4, TAB1, RECQL, PDHB, EEFSEC, SF3B1, TXNDC5, SUZ12, PDLIM5, POGLUT3, DDX24, RPN2, SH3GL1, PGGT1B, RNGTT, ZC3H15, WRNIP1, RAB1A, EIF3L, ZNF326, FHL2, DYNLT1, COPS4, GIPC1, ANXA1, KLC2, GAR1, ARFGAP2, HMOX1, ATP5PO, VAMP3, PRPF38A, DHX30, CWC15, PRKAR1A, PRPSAP1, TMEM14C, NAT10, LZIC, FKBP4, NCOA5, ZYX, HTT, SART1, PAWR, KAT7, PITPNA, RAB14, RRP12, RALY, SPC25, PSMA3, WDR6, HBS1L, HMGA2, RNF2, UBR5, EIF3E, ATP5PF, PPP4C, PITPNB, RPL6, IDI1, TXNDC9, GINS4, PGRMC1, SIN3A, EGFR, CDC5L, ACTN4, ASDURF, KRT10, RANBP3, HNRNPH2, MAP1S, ZNF24, NHLRC2, KRT1, DNAJC2, HSD17B10, PSPC1, H2BC5, HELZ, RFC4, DR1, RPS20, EXOSC9, THOC3, NOL9, PPIL4, PBK, GNL2, H2AZ2, ACAD9, STEEP1, DBR1, AAGAB, RPF2, PRDX2, EDC4, IGF2R, RPS7, TBL3, ME2, MRPS28, GSPT1, TYMS, ATP5IF1, YWHAB, PRPF8, ACLY, EIF4G3, NPM3, TPM3, TMOD3, MTHFD1, MALSU1, MYBBP1A, RBM3, TUBA1C, ACADM, GOLIM4, SGTA, PRKAR2A, CTSC, WDR3, BTF3L4, PPIL1, APOBEC3C, SF3A2, NMT1, PRDX4, ARFIP2, NCAPG, SPDL1, C3, WBP11, NUDT21, PSMD1, SMC6, EIF2D, CNP, ACSL1, XPO1, TOE1, BCAP31, PSMA5, RPL24, SLIT2, HEXIM1, PGK1, S100A13, MTREX, SNW1, PSMD2, GNAI3, RO60, PSMD6, ELP6, RRP1, CSK, MRPS35, MAP4, SYAP1, OSBPL9, TKT, PWP1, SRSF3, SOD1, CLTC, CUL1, UQCR10, NUP98, KHSRP, COIL, VDAC2, YWHAZ, RPRD1B, LARP4B, FLNC, ACACA, RPS2, EMC8, HNRNPA0, EPS8, NUCB1, CKS2, COX6B1, SSRP1, NUTF2, KDM2A, ATP5MC1, FBL, TFRC, TWF2, CNBP, COPE, ARFGAP1, SAMM50, SMAD2, DDX3X, TARS1, GLTP, PREP, PAICS, PPAT, LBR, FABP5, PPIC, MIF, ACADSB, HMGB3, PAPOLA, RPS16, URB1, PANK4, NUP62, SMNDC1, MAPRE1, CAND2, ASPH, SMC3, TCOF1, AS3MT, HMGN1, NOC4L, SZRD1, CAMK1, AP2A2, PNP, MTCH2, CARM1, AP1B1, HNRNPC, NUP153, FAM50A, MRPL11, FAHD2A, PRRC2C, ALB, UFC1, MRPL46, SLK, SUPT6H, PSMD3, MAZ, SNRNP200, PARP1, PRRC1, TIPRL, ADPRS, ERP29, PA2G4, WDR75, NME1, H2BC26, CDKN2AIP, PITRM1, TXLNA, COX17, EPB41L3, TBCA, OTUD5, PGM2, RWDD1, BLVRB, SLFN11, SERPINF2, LMNB1, GET3, HMGN2, DDX41, UNG, SEC24C, POLD1, ANKMY2, DHX9, POLR2K, TPM4, RPL15, CAPNS1, UMPS, BCAS2, NUCLEOLIN, RPL7, FLNB, PSMA7, SEC23A, KARS1, UBE2O, RACGAP1, RPL36, HAGH, RBM19, TBC1D9B, VAC14, ISOC1, SLC7A5, GRSF1, CELF1, NSF, DIAPH1, METTL1, POLR3A, NUF2, SUPT16H, DLAT, KIF3A, RPS6KA1, PTP4A2, TPD52L2, TIAL1, CHD3, H1-10, PGM1, HIP1R, MORF4L2, PSPH, HPCAL4, RANBP1, ATXN10, CDK1, EIF3I, GOLGA3, MRPL48, MRPS25, RER1, SDHA, DNAJC11, STUB1, DNAJC9, DCTN3, TRMT1L, RAD21, IFT27, SMG8, PACSIN3, GRPEL1, ACTR1A, NSUN5, TF, PFDN2, STMN1, SPC24, SLC25A1, AK3, SSBP1, SLC25A6, GAK, DCP1A, MACROH2A2, AIMP2, ILF3, CEP170, CFDP1, ALDOC, PCBP2, SKA2, ISYNA1, ZBTB10, RAB6B, GSTM3, AMOT, FXR2, UCHL5, GPS1, TTC1, YWHAH, SP1, PPME1, MARK2, CCT6A, HTRA2, LRRC40, DCAF7, TP53BP2, PPP6C, SCAMP3, CWF19L1, RARS1, TMEM97, PLAA, TRIM28, TACO1, XRCC4, ZNF503, MED23, PCYT2, THYN1, PHAX, SLU7, WNK1, PFDN1, IPO7, PBRM1, PAIP2, TRIP10, TSLIG2, FLNA, NUP160, FUBP3, NDUFV3, CTPS1, CTBP1, FAU, VAPA, GTF3C3, KIF5B, MBD3, HMGN4, ATXN2L, MRPL27, GRN, PARK7, GALM, TTC19, SPAG9, LRRC59, TRMT10A, ACIN1, PPT2, EIF6, GRHPR, ATP1A1, HRNR, HSDL2, HSPA8, TES, USP19, APEX1, COXFA4, HEBP2, CHTOP, MED25, RPS13, AIP, COMMD9, PSMA2, OLA1, QKI, CADM1, H1-4, EIF2S3, XPNPEP1, EXOSC8, TAGLN2, DNAJA3, NXF1, DAZAP1, SERINC3, PEF1, HPS6, TNFAIP8, HINT1, CRK, EIF3F, COPS2, NKTR, NXT1, LIG3, CETN2, TCP11L1, STOML2, DDX20, MCMBP, MAP2K1, ECHS1, KIF11, FTSJ3, ATP6V1B2, ALDH2, SMAP1, VAMP7, SKA1, AATF, PLS1, TM9SF2, COTL1, DCTN4, ASH2L, SCRN3, PSME3, VIM, RPL23A, RHEB, YTHDF2, NPM1, TMEM109, GYG1, GLRX3, PKP2, FDXR, MARCKSL1, COMMD4, USP22, ERCC2, TUBA1B, RPLP0, EDC3, PMPCB, CCDC86, PPP1CC, RAN, CACYBP, MAP3K7, TTC4, ACOT13, RPLP1, DDX52, ABHD14B, DKC1, EIF2B1, C9orf78, APOC3, NSL1, ABCF2, MARCKS, AAMDC, SF3B2, RPS4X, C1orf174, PDCD11, PFN1, BLVRA, OGT, UQCRFS1, PQBP1, WDHD1, DYNC1H1, LSM3, RIOK2, RTN1, NDUFA9, NCKAP1, NUDT2, AKR7A2, PAK1IP1, KIF20A, SMARCD2, SLTM, ENY2, LAP3, GDI1, EXOSC7, NME1-NME2, LEO1, NOL7, COPB2, TRIM24, NOB1, NCOR1, APOBEC3B, PSME3IP1, BTBD19, YTHDC1, AURKA, WDR44, G3BP2, POLD2, PSMB6, HERC2, ARID1A, APRT, RPL13, BAX, PDXK, HP1BP3, VPS35, SEPSECS, PHF6, EHD1, RPL37A, STK10, PPP1R12A, RPL12, ELAVL1, CTTN, C1orf35, AFF4, IBA57, BZW1, SASS6, ALDH1B1, GOT2, APOL2, MRPL44, EIF2B2, RAD50, RPL8, NSRP1, CAND1, COX7A2, MRPL40, RRM2, LUZP1, RCC2, COA3, NOP2, ADI1, RPL34, MED20, GFUS, BAG6, ITPA, GABPA, NUP155, ATP5PD, PSMB3, CCAR1, WARS1, SCAF8, BCKDK, EIF3A, CHID1, UTP15, TRIP13, SETD3, DYNC1LI1, PPM1G, RBBP4, NBN, ZCCHC8, ACTR2, TXNL1, ATAD3A, IGF2BP3, NKRF, HMGN3, GALNT7, POLR2I, FHL1, PRDX3, PDE12, MSH6, PPP2R2A, EIF5A, PKN2, HSPE1, LIG1, ARL3, SLC25A24, PIN4, COPG1, DNAJA1, NOC3L, PRPS2, SAE1, EPB41L2, G3BP1, RBM4, SMC1A, PTGES3, EIF2S1, GMPPB, NVL, PPIE, POLR1G, STX12, PHF5A, MRPS15, KPNA2, BCCIP, ASRGL1, PLIN3, CTBP2, OSBPL6, CLASP1, DDX1, GTF3C1, XPA, RRAGA, HNRNPK, ATP5F1B, RAB1B, VPS72, CSNK2B, CMAS, EZR, RBM28, RPP40, EMC2, SNRPE, NQO2, GCLM, HIP1, RAB7A, EIF3M, TGFBRAP1, ZNF146, SYNCRIP, PTGR1, EEF2, CSRP2, GOT1, UBR4, WDR62, SNX17, PGLS, SEPTIN9, DTX3L, LMAN1, PLEC, COPG2, GTF2E1, GPHN, TK1, STAT3, NEFL, SRRM1, MED8, URM1, PRDX5, SMARCC2, NANS, KRT18, TMOD2, SNRPC, COPS7B, ARL1, CDK2, SUB1, ARPC2, NUDT16, NCAPD3, AKAP8, PSAT1, ILKAP, ABHD10, PLOD1, GOLPH3, MRPS23, NCBP1, VCL, RPL36A, CAPN1, WDR54, SCML2, LMNB2, SAFB, CA2, NOSIP, GID8, PRPF40A, YAP1, SSB, SAR1A, OXSR1, DDX39B, MAPKAPK5, GTPBP1, POLR2B, MANF, MIER1, AFG2B, MRPL45, SYMPK, CHMP4B, ABRACL, RBBP7, RPL21, RPL27, STARD7, SNRPD3, MCM3, RPS27A, SART3, ERAP1, SRP68, RPS15A, A2M, NUDCD3, ZFYVE16, PSIP1, TATDN1, EIF2B3, AGPS, CRLF3, TXNDC12, WDR74, ARHGDIA, TSPAN10, SKIC2, PPP2R1B, PRDX6, TRAPPC3, DHX57, VDAC1, TOMM22, SCYL1, TNPO3, M6PR, UBE2C, EZH2, NOMO2, CTNND1, LRPAP1, NDUFV1, PDCD5, DIMT1, HSPA9, RAD23B, TSSC4, VPS4B, TXNDC17, SMC2, FSCN1, PRKCI, PPIF, ARHGAP1, COPZ1, CNDP2, FKBP5, CPNE1, HGS, ZW10, TUBB3, RPAP3, VPS26B, CDK4, SHMT2, ATRX, DCTN2, PPP1R14B, FKBP15, YBX1, NUP188, TMA7, PTPN23, COL23A1, DDI2, PNPT1, ACBD3, APEH, FNTA, RCL1, WDR26, CPSF1, KIF2C, CPNE3, SH3BP1, FKBP10, SNRPG, PRKCSH, TRAPPC11, HSPA2, COPB1, BRD3, PPP1CB, PSMC2, USP34, UBAP2L, XRCC5, AP2M1, MDH1, ENO1, SDHB, DDX17, SF3B3, ZNF703, SMC4, DNAH3, SEC24B, FKBP2, GCLC, CLTB, BUD31, RAP1B, PTCD3, SON, KNG1, TOP1, MFAP1, GFPT1, TXNL4A, EPS15, CYB5R3, PRPF6, TCEAL4, NEFM, SRSF1, LGALS3, LUC7L3, CEBPZ, MED18, THOP1, MRPS6, LSM2, ECHDC1, SH3BGRL3, NAE1, AQR, MYH9, PPP1R10, USP48, PFDN6, NOP58, SPEN, PSMB7, CHMP7, SPAG5, EXOSC2, EIF3CL, RFC3, GRWD1, TAF15, CCT2, EEF1B2, PDHA1, TSR1, MRPL12, SCAF4, ATXN7L3, ZC3HC1, MYO6, CPSF3, SUCLG1, SRM, MT1X, ECH1, ACTB, ARFIP1, IPO4, DAP3, REPS1, MAD1L1, GPI, RNASEH2A, XRN2, CNN3, MTA2, NDUFS1, GALE, ZNRD2, CSTF3, CREBBP, XRCC6, TOM1, CRYZ, RRP15, LETM1, BUB3, DIS3L, PTPN11, NONO, METTL13, PRXL2A, LUC7L2, PFDN4, SMARCD1, CSDE1, ACP1, HMGXB4, DPYSL3, PRCC, RPS10, PLP2, CISD1, SRI, ATP6V1A, PALLD, EIF3G, AK1, ARPC4, HSPE1-MOB4, POLR2A, GTF3C4, SRP54, ZC3H18, HSPA4L, BRD1, SPTBN1, FARSB, NEK9, CYB5A, LAGE3, RBM26, ECI1, GAPVD1, PPFIA1, HPRT1, AKAP8L, USP11, UBE2L3, KPNB1, NARS1, SAMHD1, STAG2, SORD, INTS3, CAPN2, DCUN1D1, RSL24D1, HNRNPD, PPID, AP3D1, SAFB2, TRIM33, ORC3, GAPDH, GTSE1, RPL30, KLC1, ATG4B, HNRNPUL1, IPO5, SEC31A, CHLSN, RAB8A, BANF1, MYO1D, UTP18, TALDO1, RPS3, YWHAG, RPL26L1, ATG12, UBE2K, UBA52, WTAP, IARS2, SLC16A1, HDDC2, EXOC6, GTPBP4, AKAP12, MPI, HNRNPL, PRRC2A, NUMA1, DIS3, PODXL, FDPS, GPATCH8, ARF5, ALDOA, CAB39, LRRC47, TIMM44, RPL9, DNTTIP2, MAP1B, PRKRA, POLR1A, PRPF19, TCERG1, FAM91A1, SNRNP70, ANKFY1, HSP90AA1, EIF5, KDM3B, SEC23IP, DPY30, CDC73, SRP72, BASP1, CTR9, AHNAK, SF3B5, DDX5, TPR, INCENP, CAD, CAPZB, HECTD1, IGF2BP1, PSMA1, NOL11, SNX9, AP3B1, VTN, EXOSC5, UBXN1, EIF4A1, ACTA1, EIF4H, PHRF1, NOP14, RFC2, NCBP2, ANXA6, SCAMP1, VPS26A, RUVBL1, UTP20, DPYSL2, PSMD14, TBCD, DHX16, GTF3C5, CLPP, CISD2, MRPL10, CALR, PSMG1, ASNS, DNMT1, EWSR1, KCTD5, COA4, TBP, MCM2, LRRFIP1, METAP1, UBLCP1, WIPI2, ALDH9A1, LSM14B, ATP6V0A1, HNRNPA2B1, NENF, HDLBP, FH, TLN1, MYL6, EFHD1, STRAP, PRPF18, LANCL2, CLIC1, ARIH1, HCFC1, WDR1, UGDH, NUP43, SUMO2, AHCY, SAP30BP, CCNA2, NES, ALYREF, ATP6V1C1, MRPL15, DLST, IGBP1, NUDC, CLIC4, MDH2, CLINT1, DBNL, RIC8A, BCLAF1, GGPS1, MAD2L1, BZW2, UBA3, TTI2, HSPA14, PAIP1, FKBP3, ANXA5, CHAF1B, SRSF9, EXOC5, PDCD6, SRSF7, RBP1, USP14, AP3S1, SNX1, UBA6, SURF4, RNMT, SUDS3, ST13, QRICH1, CC2D1A, TRAPPC4, AP2S1, PSMC3, MRPL38, PSMC6, ISG20L2, SF1, DLD, SURF6, MAPK14, ATIC, RPP30, VAT1, ARHGEF12, PSME4, TOP2B, NDUFS3, CCT3, MICAL3, PEBP1, DDX6, HERC4, NDUFS7, GEMIN5, CKS1B, HSP90B1, MYEF2, PPA1, TMSB10, RANBP2, H1-3, PLK1, VPS33A, FLII, FUBP1, KRR1, GOLM1, LDHA, ENAH, PRKDC, RNF20, IDH3A, HNRNPU, DDX18, HDAC1, H2AC20, YARS1, INA, PLS3, TNPO1, CORO1B, CKAP2, GSK3A, POFUT1, PHB1, PPIH, TARDBP, GORASP2, S100A10, PPP2R1A, AP1M1, LTA4H, WDR11, SRRM2, NTMT1, FDX1, PRRC2B, IPO8, SRBD1, SNRNP40, AASDHPPT, DNAJB1, RTN3, WRAP73, IPO11, RUVBL2, CENPV, PMVK, RPS18, CNOT1, RPL26, RFK, MYH14, CDH2, GBA1, OAT, WDR77, ECPAS, NAP1L4, AAAS, ARF4, TBC1D4, MORC2, HNRNPM, ATP5F1C, NAA10, TFIP11, ADRM1, TBC1D13, PDIA6, FAF2, WBP2, EEF1D, ANAPC13, UBFD1, TLE3, RAE1, DHX8, ILF2, TWF1, PDS5B, CYRIB, DCUN1D5, PSMD7, PSMC1, SNX6, VCP, DDX39A, UBE2Z, RAB2A, CDC16, SCAF1, DSP, NUP133, AP2A1, CCNL1, RPL23, SNRPA, SNRPD2, PCNP, EIF2B5, SAP18, PTRHD1, PHB2, DNAJC8, RAD23A, RPL18, DDX21, GMDS, ATP6V1G1, PKM, VTA1, NHERF1, AHCYL1, TIMM50, ATP6V1E1, SERPINC1, SRPK2, POLDIP2, DYNLL2, THOC1, SRSF5, USP39, TPD52L1, RBM42, GATAD2A, WASF3, SMYD5, ZFR, TAF10, NXN, RSU1, DDX46, POP1, KPNA4, JMY, WDR18, TOMM34, AHSA1, SWAP70, EEF1G, PSMD8, RPL35A, HSD17B4, COPS3, RAI14, RBM39, PSME1, GBF1, PAPSS1, CARHSP1, RANBP9, COA6, RAC1, GPATCH4, SMARCB1, TUBAL3, SEC23B, PMPCA, CRELD2, POLR1C, SF3A1, PABPC4, DARS1, TRA2A, CTNNBL1, COX4I1, GSTK1, EIF5B, RTF2, GART, AKR1A1, CHP1, EIF3K, SRR, SDE2, ARG1, EIF2AK2, SNRPD1, PDLIM1, XPOT, KPNA1, RPL10, GNL3, IQGAP1, RCN1, ZRANB2, CAT, CHAMP1, DDB1, NME4, RSL1D1, GPKOW, TTLL12, SAR1B, DYNC1I2, NUFIP2, EFTUD2, NOM1, NUP50, SH3GLB1, ANP32E, MOB1B, RPS29, KHNYN, HNRNPH3, PXN, NDUFB11, HADH, DPH5, SFXN1, FUCA2, ARL2, DRG2, DDAH1, ENOPH1, BPNT1, ACTL6A, LARP7, GLO1, DDOST, MRPS11, LARP4, PDCL3, PDCD6IP, SLC25A11, RPL5, HIF1AN, NOP10, LYAR, SMU1, STK39, SNRPB, DDX23, EFHD2, MAT2B, LARP1, SPR, FANCI, EIF4A2, VPS25, RPRD2, IFT25, GATAD2B, SUGT1, ASCC2, MRPL19, ARAF, PPP6R1, MEPCE, HSD17B12, ZC3HAV1, IFT172, POGZ, PSMA4, CTH, SERBP1, GNPDA1, ELAC2, TPD52, MAK16, SEC13, ATP1B3, P4HA2, RPF1, RBMX, DPF2, SDF2L1, RPL4, RPLP2, CIRSR, ACO1, EXOSC3, NT5DC1, RPS23, DCTPP1, DDX19A, CHMP5, PSMD4, TBC1D15, ITIH4, RCC1, TIMM13, BROX, IDE, RPS19, ALKBH5, PAFAH1B2, CENPH, NDRG3, PEA15, MYO1B, MDC1, MCM5, SND1, TDP2, RPL35, TUBB4A, NDUFS2, SERPINH1, PZP, GGA1, NDUFA5, MIX23, PINX1, CCDC124, RPP14, UPF1, GNAS, DNM2, ANP32B, ARMC6, GSN, SLC25A3, CCT8, PSMB2, RRM1, DDX10, SKP1, EMG1, RPRD1A, PRPF38B, PGP, TMOD1, MSN, TUFM, TMED9, WRAP53, METTL3, HNRNPR, CCT7, IARS1, PICALM, NUDCD1, ECI2, EIF4G1, SFPQ, TUBB6, ATP5PB, H2BC12, NUP205, BAZ1B, UBE2D2, ATP5MJ, SEH1L, GIGYF2, AMPD2, PYGL, MRPL21, LIMA1, CDC123, XPO6, BYSL, CORO1C, MTHFD1L, DDX47, PHPT1, CDV3, SRP19, AIF1L, NUP85, SMAD5, TOMM20, GRB2, TXLNG, RPS27, MKRN2, NUB1, NSUN2, UTP23, ATP5ME, RBM33, RPA2, METAP2, UTP3, RPL22, GBE1, UQCRH, TAX1BP1, PRPSAP2, THOC5
